Gene lists read by software from the paper's tables and supplementary files (Rummagene). Names were converted to human gene symbols, whatever the organism studied; row order is not kept.

Genes (7): HAPLN4, CPXM1, TBKBP1, THEM5, TXNIP, CSRP2, MYO16
Column: ab-24-0816.nxml-Table_1-Gene_name

Genes (11): RIGI, CMTM3, SLFN11, RSAD2, OAS1, IFIT2, IFIH1, MX1, EPSTI1, HERC6, TRANK1
Column: ab-24-0816.nxml-Table_2-Gene_name

Genes (19): GUF1, AHNAK, PPP1R12B, ATAD2, BRIP1, SEC14L1, DPY19L3, WASL, ACTN1, PHLPP1, STAM2, CRLF3, PTN, MIER1, UPF1, STRN3, CCDC18, PITPNB, ZNF236
Column: ab-24-0816.nxml-Table_5-Source

Genes (19): LCORL, ASAP2, IFT88, SLAIN2, FBXW4, FBXW8, RYK, PTPN11, IBTK, COL1A1, DNAJC13, SCMH1, COBLL1, FAM135A, CYFIP1, CA12, RAB6A, PARN, LRBA
Column: ab-24-0816.nxml-Table_6-Source

Paper: PMC12061571
